Gene lists read by software from the paper's tables and supplementary files (Rummagene). Names were converted to human gene symbols, whatever the organism studied; row order is not kept.

Genes (18): GPR18, ZNF200, MEX3C, EOMES, MFAP3, FASLG, ANKRD46, WDR20, TAGAP, MFAP1, WDR33, FBXO8, ZBTB6, GOSR1, HSPA1B, CSE1L, ZNF443, FEM1B
Column: v1.xml-Table_2-Up-Regulated

Genes (16): EPG5, ARHGEF3, CEMIP2, SLC38A2, KCTD6, DNAJB4, CCDC117, MIER3, FBXO30, TGFBR1, ZNF644, IVNS1ABP, HIPK1, PHF23, PPP1R10, BMAL1
Column: v1.xml-Table_2-Down-Regulated

Genes (19): EIF1, USP15, UBE2J1, CLIC4, KRR1, YPEL5, LCN2, PYM1, ATF7IP2, ZCCHC10, H3-3B, RHBDD1, SNRPA1, CPNE5, HMGB1, EAF2, ARF1, H2BC5, TAF9
Column: v1.xml-Table_2-Unnamed_2

Genes (7): SP3, BTG1, FUS, YME1L1, WTAP, PSMD7, EPC1
Column: v1.xml-Table_2-Unnamed_3

Paper: PMC4065861
